Paper: PMC12137911
Gene lists read by software from the paper's tables and supplementary files (Rummagene). Names were converted to human gene symbols, whatever the organism studied; row order is not kept.

Column: 41598_2025_Article_4273.nxml-Table_2-Hub_gene_name
Genes (6): HSP90B1, LRP6, MYH8, NDUFA6, TNNC1, TUBB2B
